Gene lists read by software from the paper's tables and supplementary files (Rummagene). Names were converted to human gene symbols, whatever the organism studied; row order is not kept.

Genes (1318): HNRNPU, NECTIN4, PKN2, KIRREL3, LHFPL3, PSD3, VPS54, APC, SPRY4, SPRR3, TIMP3, ELMO1, ARHGAP32, KCNT2, DENND5A, PLPPR1, UBR5, KIF5C, RBMS1, JMJD1C, CAMKMT, PRICKLE1, RASEF, CADPS2, CSMD2, SKIC3, KIDINS220, HNRNPH1, SHROOM3, TNRC6A, APCDD1, CDC42BPA, P3H2, TUBA4A, DSCAM, DCC, PHLDB3, SLC4A4, CNTN5, PRKN, DPH6, COL25A1, SEMA6D, SOX5, NTRK2, DAAM1, MBOAT7, SLC12A2, DSG2, RBFOX2, GRIK1, PLXNA4, ARMH4, CNTNAP2, STOX2, MLPH, PACRG, MAST4, GMDS, ARPC2, NIPBL, NDRG1, SRPK2, PCMTD1, BAZ2B, GTF2I, TUBB2B, EXT1, SLC4A7, TTC3, BCAS3, TCF4, RBM39, UBAP1, FMNL2, ANXA1, TANGO6, CAMK1D, NR2F1, NLGN4X, HCN1, PDSS2, SH3D19, RPL37A, OPCML, LENG8, LENG9, ERBB3, LRRC8A, RGL1, FGGY, CCNL1, TNKS2, IQGAP1, EXOC6B, SNX9, SPPL3, AUTS2, SPAG9, PEAK1, SRSF5, CADM2, CTNNA1, EXOC4, SUCO, HIF1A, MRTFA, P4HA1, ELOVL1, GPR173, COL16A1, ZFHX3, CUX1, AGBL1, ST14, CEP170, ZNF721, CD109, ARGLU1, POTEF, ERRFI1, TRAK1, BBS9, GPM6A, ASTN2, KATNBL1, SSBP2, COPA, SLIT3, THSD4, UGGT2, PKM, MDGA2, MYO1D, CPA4, VGLL4, PLEKHA5, ZFYVE16, ANXA2, SORCS2, KRT17, ACTN4, PAK3, RABGAP1, STIM1, CELSR1, UBA6, HDLBP, SLC22A23, CD9, PRMT8, SLC27A6, ELL2, SYTL4, CFAP20DC, GSG1L, XPO1, MEIS2, RASAL2, CACHD1, ZNF804B, REV3L, MKLN1, PDZRN4, OXSR1, SPINT2, BCLAF1, GRIK2, FDFT1, LMNA, IGF2BP3, PPP1R9A, POLA1, CNBD1, SHANK2, UBASH3B, SIPA1L1, EPB41, GOLGB1, CERCAM, SLC35F5, CACNA1D, ITFG1, EPN2, HECW2, SGCD, WDPCP, DYNC1H1, GRM1, KCNS3, NTM, TMED3, COLGALT2, COP1, UBE2E2, PLK2, CPEB2, RGS6, GULP1, FADS2, TMBIM1, CELF2, MSX2, MECOM, GPBP1, TMEM184A, JAG1, CCDC178, DACH1, FUT8, MALT1, PIK3C2A, BNIP3, PDS5B, LGALS3, GPR78, ATN1, GNAS, MGAT4C, ZNRF2, TTC17, MYH10, CFAP299, SEPTIN11, RELN, USH2A, XPR1, RAB10, AHNAK, KCNQ5, SIPA1L3, TMEM132D, ZNF385B, EIF4A2, IL1RAPL2, PNN, STK33, AHCYL2, CNTNAP5, CCSER1, FAF1, SCFD1, CCDC88A, CTSB, ID1, WSB1, MACC1, RGS7, USP47, STXBP5L, PARM1, PITPNC1, FBXL17, GSN, PCSK5, CDH13, IMMP2L, PTPN12, DCDC1, RBM5, NBEA, GLS, KRT23, LIMCH1, SLC6A15, MAP4, KRT7, FMN1, APBB2, ANKRD36, LHFPL6, GRM5, PALLD, TMBIM6, TFAP2A, AGTPBP1, ATP2B4, RBM25, RUFY3, RFX3, COL19A1, SC5D, MBOAT2, NAV3, RBPJ, DMD, HNRNPH3, ANKRD28, RBM26, ACTG1, NCOR1, VPS4B, LARGE1, UBE2D3, MORF4L2, CCDC14, PBX3, GPR137C, CREB3L2, EPHB1, MYRIP, MAP3K5, TAOK1, MAML3, ADGRB3, PLD3, LEF1, TAF15, NLGN1, PRKCE, KIF6, USP9Y, SEMA5A, CDKAL1, TNPO1, BCAT1, ITGBL1, FGF12, RTN3, ARHGEF28, GAREM1, SLC8A1, MTA3, TANC1, COL24A1, HNRNPDL, TPK1, FOCAD, HNRNPA1, NUFIP2, ZBTB4, MBD5, MYT1L, NRXN1, KRT8, CCDC7, MACF1, OLA1, RASGRF2, VPS13B, SERPINB11, SPRED1, STPG2, PUM2, LRRC4C, BBX, PLEKHG1, EP300, DST, TUSC3, RIT2, HNRNPD, NLGN4Y, MAP3K13, SMYD3, NTNG1, YWHAZ, ARHGAP24, ADGRE2, IQCM, QSOX1, NECTIN1, CCNI, DYRK1A, CADPS, FHIT, ZRANB2, PIK3C2G, PON2, LSAMP, MYOF, GOLGA4, MARK3, AKAP9, ESRP1, STT3B, KHDRBS2, PAG1, FOXP2, MAP7, ATP2B1, LUC7L3, CARD18, ATRNL1, HERC1, ASAP1, HTT, SLK, FAT4, ATRX, XKR6, RYR2, HSP90B1, JUND, ERO1A, SPATS2L, CDH18, GAP43, TMEM154, SCAPER, XIRP2, PGLYRP4, GRID1, VTI1A, PPP1R12A, CHD2, IL1RAPL1, PTCHD4, THSD7A, MYO3B, MARCHF1, FZD3, ITPR2, CLVS1, TMCC1, IRF2BP2, RB1CC1, NPEPPS, TMEM132B, SLC24A3, TPR, SENP6, CLASP1, PTPN13, CDH20, ARID1B, ARFIP1, PRKCB, SPOCK1, GRIP1, TRAPPC9, SYNE1, SLC9A9, INPP4B, PTPN3, CXADR, EFNA5, RORA, ANKRD44, THSD7B, IVL, PHLDA1, KCND2, THRB, TOM1L2, CLYBL, TRIO, GPRC5A, KSR2, CD47, YAP1, CCDC102B, KDM2A, BTBD7, DGKB, CLDN4, PSAP, GRB10, FILIP1L, JAKMIP2, KIF5B, ST6GALNAC5, CLASP2, STK32B, GRIK4, ZNF148, PAM, JUP, PPFIA2, PDGFC, INTS6, GPC6, FRAS1, ZNF536, CPNE4, ZNF770, GPM6B, NEBL, MYO16, SUGCT, HDAC2, UST, NHSL1, ASCC3, ATF7IP, MPRIP, RPL13, CPSF6, ZNF432, PRKG1, ACBD6, DMKN, PHF21A, TLN2, CHD7, ITPRID2, FAT3, KIF1B, ESR1, PCDH9, AFF3, FNDC3A, GPNMB, COL6A1, NCAM2, EBF1, STX16, CRACD, BNIPL, FMN2, ZEB1, ZNF638, PDS5A, MAML2, LRMDA, SNTB1, HSP90AA1, PDE7B, CECR2, ANKRD12, UBR3, SFPQ, ZFAND3, CNTN6, PTPRG, CADM1, HMGCR, PPM1E, ADAM10, KRT13, BRINP3, PDE1C, ZFHX4, TMEM117, FUT9, THADA, CPXM2, ABCA13, ARHGEF3, MYEF2, KRT19, SPATA16, PTPRD, SPNS2, SMARCA4, FIGN, PIEZO2, GABRB1, NDFIP2, KDM5B, HOOK2, PNISR, GLIS3, PLEKHA7, ARHGAP15, FCHSD2, STEAP1B, NCKAP5, GALNT17, ZNF91, LMBR1, DNAH3, FGF14, NHS, RARRES1, ZMYM2, BIRC6, MYO1E, LNX1, SERPINB13, C8orf34, ZBTB38, SMC5, FUBP1, RGL2, CD96, TPM1, FSD1L, HS3ST3A1, SEPTIN2, SEC31A, TOB1, SETD2, CDH6, N4BP2L2, GBF1, BMP5, HNRNPA3, LRBA, NELL1, MACROD2, EGFR, SLIT2, CALN1, GABRG3, DPYD, NALCN, GNB1, LRRC7, SLC35F4, RIPOR2, QTMAN, DOCK1, ENTREP2, FOXO3, SLC25A21, NOS1, PRAG1, MYO9A, CACNB2, DTNA, FER, ANKFN1, HNRNPC, ZNF117, DPYSL2, EIF3A, HERC4, TENT2, TFG, APLP2, MPZL2, ADAMTSL1, BHLHE40, NSD3, HIVEP3, KHDRBS1, PABPC1, LRRTM4, EPB41L4B, MIPOL1, EPHA6, PTPRF, RABGAP1L, DMXL2, CCNL2, TNIK, ST6GALNAC3, SOS1, KIAA1217, ADNP, HOOK3, CDK19, CD24, SYNE2, CNTN4, TLK1, USP24, FNBP4, SBF2, PCDH7, SIL1, TCF12, PDE10A, PCDH15, USP53, SLC6A6, CFTR, GLDN, CREB5, AFF4, RFX4, PPP1R1C, NCOA2, SF3B1, NRXN3, EHBP1, RUFY2, CEP128, FBXO11, RSRC1, GOLGA3, CACNA2D3, PARD3, ENDOD1, SNX29, SH3BP2, GLG1, ONECUT3, GLCE, NGLY1, ALCAM, EEF2, RUNX1, FNDC3B, MAN2A1, WWOX, GPATCH8, SEMA3D, SLC2A3, PTPRM, FRMD4B, TMEM232, SREBF2, PRRC1, CANX, FBN2, EPS8L2, PKHD1, ITM2B, USP9X, KIAA0232, TUBA1A, RAB11FIP1, KIF26B, RNF130, HDAC9, ANO2, TBC1D5, SDC1, CREBZF, LRIG1, ZFP36L1, KIAA0825, ANK3, HFM1, STRN3, MAP4K4, CACNA1A, TM9SF3, SLC39A11, C1GALT1, APP, TSC22D1, ENOX1, ARID2, TENM2, RHOBTB3, PUM1, ARID3A, SCD, RTN4, CDK14, KCNN2, PTPRT, FBXL4, CDH2, GFPT1, MSR1, SGCZ, PCNX1, SHISA6, CTNNA2, PDZD2, GSK3B, GNAQ, GRID2, KLF6, ROR2, COL1A2, PTBP2, FRMD4A, NES, DPYSL3, U2SURP, GALNT13, ROBO1, VCAN, KIF2A, KIAA1958, CCAR1, DNAH8, PTAR1, ENAH, CTTN, POU6F2, MNMIP1, MSI2, SYNPR, FBXW7, ASIC2, SLC2A1, TENM4, TRA2A, ZNF385D, HNRNPA2B1, NBAS, PBX1, TANC2, VIM, DOK6, SAT1, GAPDH, SETD5, BMPR2, ADGRL4, FRY, PARD3B, ELAVL2, FNBP1L, HSP90AB1, CMIP, PTPRE, MLLT10, OGT, ABCA5, ANKIB1, RFX7, SYT1, SORCS1, POLR2A, HMGN3, DDX17, KLHL20, ABCC4, SOX4, GREB1L, TPCN1, AKAP6, TBL1XR1, EIF4G3, NR6A1, ZIC2, ANK2, TP53BP1, FLNB, NAP1L1, CDH4, ZNF292, ALDH1A2, BANK1, IQCH, RDX, PGCKA1, ADCY2, FRYL, SRRM2, EPB41L4A, LYPD3, NCKAP1, FHOD3, SERINC5, PRRC2C, CCDC91, SNTG2, FHIP1A, CDH1, ADGRL2, ANO3, ATP8A1, KPNB1, PXDNL, EEA1, PPP2R2B, GPAT3, SLC38A1, AFDN, SLC1A3, TRPS1, ZIC1, FSTL5, PALM2AKAP2, TCERG1, PCM1, CSGALNACT1, ZEB2, LCMT1, CASP4, AOPEP, MYO5B, KANK1, KMT2A, OFD1, RASA1, TACSTD2, OSBPL8, RXFP1, LRRIQ1, YWHAE, PTK2, SLC35F3, SEMA3A, HMGCS1, KRT18, ZNF462, SVIL, ZDHHC14, INTU, CLIP4, BNC2, MPDZ, WDFY3, NOVA1, TMEM132C, CPEB4, MAGI1, VPS13C, ARID4B, S100A6, SEC24D, CHRM3, NCAM1, BTAF1, COPB1, IGFBP3, RBM6, MEST, ULK4, DOCK9, PTEN, KMT2C, DLG1, SYT4, ADM, CMTM8, SLC35F1, CLIP1, ASTN1, PTPRQ, OPRM1, ARHGAP5, UNC5C, NF1, PDE5A, QKI, DIAPH3, RNF149, CAMK2D, ZNF83, UBC, PCCA, SPEN, CBLB, CNOT2, SPINK5, TJP1, TMTC2, PPL, CAST, FGFR1, KCNJ6, ITIH5, HMCN1, PPP3CA, PAFAH1B1, STAG1, MIB1, ZCCHC7, RALYL, NCOA1, SACK1B, INSIG2, DPP6, HECW1, RBBP6, RTTN, SPIDR, SOX6, MSMO1, CPA6, TXNIP, WWC1, ZFPM2, RALGAPA2, PPP1R13L, PSPC1, HECTD4, PLCL1, SUPT3H, TBC1D22A, SETBP1, SPAG16, P4HB, PHACTR1, FYN, LINGO2, RDH13, MON2, CALR, CPQ, RIMS2, RLF, SYNGR2, ZNF804A, KCTD1, MAPK8, KLHL1, LCORL, LRCH3, OXR1, CLDN7, SUMF1, PTPRS, MAGI2, ARHGEF4, NEGR1, NKAIN2, CD81, PTH2R, SPINT1, UBE2K, R3HDM1, CAMTA1, FRMPD4, TRIM33, DAB1, TRPM3, BICD1, KMT2B, SLC2A13, LTBP1, ZSWIM6, CHD1, DDX5, SLMAP, CD59, BRWD1, CA10, NRP2, ITCH, PICALM, KIF13A, ATP9B, ANKRD17, SESN3, ARL8B, CTSD, SLC37A2, RARB, ZRANB3, PERP, PAN3, ANO4, ZSWIM5, COL11A1, PLCE1, CCDC171, TSPAN5, SERPINB2, AGAP1, GAD1, PHIP, CUL3, MED13L, AGBL4, NR2F2, ENSA, DSC2, BLTP1, NFIB, TRIM24, EEF1A1, KLK6, UBE3A, NEK7, PTPRN2, EMCN, NRCAM, ALK, BMP7, PIKFYVE, SLC44A5, GALNTL6, ERC1, SNTG1, ADGRV1, LRRFIP1, PLCB1, CACNA1C, GPHN, NRG1, ADAMTS20, ADAMTSL3, PKP4, GOLGA2, GRM8, BPTF, MGLL, ASH1L, PPP6R3, RASGEF1B, EPS8L1, MYCBP2, MYH14, CSMD1, SEMA6A, DUSP4, TOX3, HS6ST3, TRHDE, SDK1, IARS1, DNAH9, DPP10, POU3F2, TNC, NKD1, TSC22D2, TMEM131, FRMD5, TUT4, ZBTB7C, GPC5, TTC28, FREM2, CACNA2D1, ACIN1, GNAI1, KALRN, TENM3, CFAP54, SRSF11, CAPN2, RASSF7, HDAC4, RYK, SND1, UBE3C, KRT6A, IGF2BP2, CD44, FUS, NKTR, RAB1A, CDK13, ZBTB20, ZNRF3, SH3GLB2, GRHL1, TSHZ2, TMEM178B, PLXDC2, ADGRL3, KRT16, GRIN2B, ZMYM4, OSBPL10, GRIN2A, CSMD3, PKP1, TNFRSF19, PATJ, ZNF207, KTN1, ROR1, GRM7, RAD51B, TAFA2, PDE1A, EZR, ERC2, KAZN, SKAP1, NEFM, CHST11, CD46, KIAA0753, ERBIN, FBXL7, NUP210L, DLGAP1, PDE4B, UNC5D, RIMS1, PAXBP1, RGS17, DNAH14, MALRD1, TBCK, ACSL3, OGA, FAR1, DLEU7, AHNAK2, DNM3, ATP8A2, SMCHD1, MARCHF6, ADARB2, LPP, MAP2, GALNT10, ARB2A, SYTL1, TMEM45A, ACAP2, SON, ANO5, USP34, STK3, PROM2, ESRRG, NFIA, ACADVL, NKAIN3, HPSE2, CYP1A1, ANKS1B, ESYT2, ACOXL, FTO, GABRB3, MTUS2, ANKRD36C, CTNNB1, TYW1B, NALF1, CSTB, SEPTIN9, WAC, CPEB3, MEF2A, DIP2C, CHD9, DYNC2I1, LRRN1, MAP1B, SPTBN1, DCLK1, TNKS, ROBO2, SPOCK3, CAMSAP2, KCNIP4, DNAH11, RPS6KA3, GABBR2, CLSTN2, DENND1A, ZNF521, STX8, LDAF1, SAMD12, ETNK1, CLTC, LMNTD2, KRT5, RBFOX1, AKAP13, MYO6, ARIH1, HSPA5, F3, NAV2, NBEAL2, ERBB4, NIBAN2, PRKCA, TYW1, TAFA1, DLG2, CTNNA3, SLC20A1, ADAMTS19, NELL2, LDB2, LAMA2, PIP5K1A, EMP1, ADK, C6orf132, CDH12, KANSL1, ZBTB7A, UBE2E1, CEP290, SLC4A10, RYR3, EPAS1, EGLN3, SNX14, TSPAN14, SORCS3, TMC1, NYAP2, DUSP6, LUZP2, ZNF608, RERE, RSF1, NRG3, PDLIM5, PAPLN, NPAS3, USP6NL, PDZRN3, CALU, MCTP1, ARHGEF7, KCNMA1, LRP1B, YEATS2, DOCK3, DACH2, SACS, EML4, DLC1, LAMP1, MARCKS, DLGAP2, RRBP1, SLC28A3, ANKRD11, SCMH1, ZFR, GRN, PGK1, DSP, NAALADL2, KMT2E, UNC13C, COL14A1, TRIP12, CRYBG1, CEP112, DNAH12, BCAR3, CTNND2, PDE4D, TPRG1, LMO7, NFAT5, GPC1, MLLT3, PHF14, SYN3, EYS, PTPRK
Column: media-2.csv--gene_id; media-2.csv--gene_short_name

Paper: PMC12621850
